Paper: PMC12266935
Gene lists read by software from the paper's tables and supplementary files (Rummagene). Names were converted to human gene symbols, whatever the organism studied; row order is not kept.

Column: jpsa-62-2025019.nxml-Table_1-Abbreviation
Genes (14): OR5AP2, OR5AS1, OR8D4, OR10A4, OR52R1, OR6B1, OR9Q1, OR4S2, OR51M1, OR5I1, GAPDH, OR52L1, OR8U1, SYCP3

Column: jpsa-62-2025019.nxml-Table_2-Abbreviation
Genes (9): TAAR2, ADCY3, CNGA2, GNAL, CNGB1, CNGA4, TAAR1, ANO2, TAAR5
